Paper: PMC11985701
Gene lists read by software from the paper's tables and supplementary files (Rummagene). Names were converted to human gene symbols, whatever the organism studied; row order is not kept.

Column: PATH-266-26-s001.xlsx-Table_S1-Unnamed_1
Genes (43): AFDN AJUBA AXIN1 CD151 CDH1 CGN CLDN1 CLDN10 CLDN11 CLDN12 CLDN14 CLDN15 CLDN16 CLDN17 CLDN18 CLDN19 CLDN2 CLDN20 CLDN22 CLDN23 CLDN24 CLDN25 CLDN3 CLDN4 CLDN5 CLDN6 CLDN7 CLDN8 CLDN9 CTNNA1 CTNNB1 DSC1 DSC2 DSC3 DSG1 DSG2 DSG3 DSG4 DSP ENAH FER LIMA1 PRKCA

Column: PATH-266-26-s001.xlsx-Table_S1-Unnamed_4
Genes (43): CADM1 CADM2 CADM3 CADM4 CAMSAP3 CBLL1 CDH3 CTNND1 F11R JAM2 JAM3 JUP KIF14 KIF1C KIF23 KIF4A KIFC3 MARVELD2 MPDZ MPRIP OCLN PARD3 PARD6A PATJ PERP PIK3CA PKP1 PKP2 PKP3 PKP4 PLEKHA7 SCRIB TJP1 TJP2 TJP3 TLN1 VASP VCL WASL WWTR1 YAP1 ZBTB33 ZYX
